Source: Rummagene, which extracts columns of genes from supplementary tables. Genes are given as human symbols even where the study used another organism, and not in the table's order.

Genes (250): SERPIND1, CST3, THBS1, LYVE1, HSPD1, SPARC, SERPINA1, ITIH1, CRTAC1, IGFALS, FCGBP, F2, GPX3, PKM, CPN2, KRT9, C1S, CD44, RUNDC3A, LGALS3BP, C8G, C5, C3, BCHE, C2, HBD, SERPINF1, PIGR, APOH, PROC, IGFBP4, MBL2, SELENOP, SAA4, FCN2, SERPINA4, PLTP, C8B, SERPING1, AZGP1, MASP1, KNG1, PLXDC2, CFH, SERPINA6, PGBD2, APOC3, ORM1, FAH, NCAM1, C1R, CFD, ANG, HABP2, JCHAIN, C6, FETUB, C9, B2M, C1QC, APOL1, RARRES2, MYH4, F7, FERMT3, ATRN, PPBP, IGF2, PGLYRP2, APOM, PI16, CDH5, C1QA, CFHR1, SPP2, APOC2, TNNC2, TF, ORM2, IGF1, HRG, GC, PRG4, APOB, C4BPB, APOF, LPA, IL1RAP, CFHR5, HGFAC, FGG, DCD, C7, SAA2, CFHR3, ATP2A1, LCP1, C1RL, PCYOX1, TTR, ALDOB, SAA1, MYH7, CFHR4, CDH18, MST1, INHBC, AHSG, MYL11, CLEC3B, APOA2, F5, IQCF3, CLU, GSN, EFEMP1, CETP, AFM, FCGR3A, AGT, APOC4, HP, PF4, PROS1, ADIPOQ, LCAT, NPM1, C4B, COMP, IGLL5, COL18A1, UGT8, HBA1, MASP2, NIN, APOC1, VWF, FBLN1, F10, C8A, ACTA1, H4C1, PON1, THBS4, ITIH2, SERPINA10, ITIH3, LBP, KRT10, HSPG2, A2M, GP1BA, FN1, APOA1, CFHR2, ECM1, CDH13, VTN, LUM, PRDX2, ADH4, MAN1A1, F12, FCN3, CD14, MYL1, MYH8, ZSWIM9, PZP, SLC4A1, ANPEP, ITGA2B, APMAP, IGLL1, SERPINA7, CRP, C4BPA, APOA4, SERPINA3, FGB, APCS, HPX, BTD, SERPINF2, KLKB1, PDGFRB, DBH, PLG, CFP, SHBG, TFRC, MCAM, PFN1, MYH2, F9, GPLD1, PPIA, ITIH4, APOD, CP, ALDOA, LYZ, F13A1, QSOX1, CD5L, PEPD, CFB, COLEC11, F13B, CPB2, LRG1, RBP4, ABCE1, VASN, ACTN1, C1QB, VCAM1, ENPP2, CNDP1, APOE, HBB, CCDC13, TGFBI, TNXB, ALB, SERPINC1, CCT6A, HPR, PROZ, GGH, FLNA, F11, CKM, PTGDS, HSPA8, PCOLCE, IGFBP3, HSPA5, OAF, ACTN3, FGA, SELL, KRT1, A1BG, HSP90B1, CPN1, AMBP, C4A, CFI, TBXAS1
Column: media-5.xlsx-Plasma_alone-Gene_names

Genes (908): CLIC4, MMRN1, CALR, NCKAP1, PPIF, ADD3, IL16, CAVIN2, NARS1, SERPINB1, MYO10, C2, EIF5A, SCAMP2, FLII, VASP, CHCHD3, C4B, EPB41, DSTN, MST1, RAB8A, APOA2, SNAP23, ANXA7, ZYX, ST3GAL6, IDH1, ARHGEF1, SLC25A3, PGK1, PCBP1, CDC37, SLC2A1, PPM1F, GDI2, LIMS1, DCTN1, LETM1, ARL6IP5, PDIA4, HSD17B4, PKM, GP6, MYL9, LRRC59, GTPBP2, COX4I1, SERPINC1, PHB1, C5, SSR4, KRT9, HSPA9, ANXA2, IVD, CES3, MAPK1, SERPINF2, TMT1A, TMOD1, RPN1, PRDX2, CLEC1B, EEF1G, PRDX6, PRKACB, CCT8, MPIG6B, BTK, PSMB10, HSPA8, RHOG, TKFC, NUCLEOLIN, TUFM, PSMB9, TLN1, ACAA2, RAB32, TBXAS1, SKAP2, RPL7, FGFBP2, C1QC, GPLD1, GSTP1, WARS1, ORM2, APOH, CNST, CD6, ATP2A2, CPNE3, GLIPR2, CAP1, ACO2, FLNB, C3orf85, SEPTIN11, F9, SLC25A6, MDH2, A1BG, GAPDH, PGRMC1, CPT1A, BNC2, C8B, B2M, APOF, COPA, INF2, PPM1A, COMT, REEP5, LCK, CPB2, CA1, LDHA, SERPINA10, CISD2, CALD1, UGP2, TGFB1I1, STK10, KIF5B, ACADVL, YWHAB, GPX3, CD99, MYCT1, CLIC1, CYBB, KRTDAP, PRKCSH, COX7C, HSD17B12, CAPNS1, PCK2, SAA1, CD3E, C6, CDS2, TPM1, CRP, INHBE, F2, HSPB1, TPM4, SACM1L, ME2, SLC25A5, CORO1B, CD47, SRC, BCAM, HSP90B1, F12, CDH5, PSMA2, ALB, RAB44, SLC25A11, C1orf56, ATP5F1C, YWHAZ, HP, GSK3B, SLC3A2, PLEKHO2, CYFIP1, CORO1C, CLTC, RPS7, CHMP6, CD5, VASN, PLEC, GANAB, C1QBP, ETFB, NHERF2, FCGR3B, CPN2, RSU1, SLC14A1, F5, HADHB, GNB2, MPP1, SLC4A1, PLTP, PRG4, UQCRC1, FCGR2A, CD34, STRAP, ACO1, ARF6, DCXR, ARRB1, AMBP, EMD, RBP4, TAGLN2, RTN3, SERPING1, APOL1, S100A8, ENO3, ORM1, GFUS, HPSE, CD81, IQGAP1, LPA, GSTK1, CD14, ASPN, RAB35, DHRS7, EHD4, GRB2, S100A4, AHNAK, APEH, ABRACL, ARPC1B, PPBP, RALA, STT3B, ACAT1, TUBB, IQGAP2, WDR44, CD84, AHSG, CD4, PSMB8, ATP5PB, F10, ITIH3, PTBP1, GP9, ETFA, TPI1, HPX, ADH4, GNAI2, ITGA6, LRG1, F8, PTPRA, SEC22B, SERPINB6, CD53, CD59, SMIM1, PSMA1, LUM, HLA-DRA, SDHA, PRDX3, NIPAL4, ANXA1, ARHGDIA, LRBA, STX4, SERPINA6, PFKP, NAP1L1, AGT, ACTN3, GRHPR, UQCRC2, S100A9, YWHAQ, STAT3, CFHR3, ERMAP, EPB42, ENDOD1, RPL14, CD55, LMAN2, ALDH9A1, RUNDC3A, GOLM1, ACTN1, ANK1, PSMA4, VAMP8, ALDH1A1, CRTAC1, HLA-C, CD44, KRT1, SPP2, ACTBL2, ITGA2B, GSPT1, PGRMC2, LAMP1, APOD, WDR1, CA4, C4BPB, APOM, SYTL4, APOB, MYH7, HK1, CASP3, MGAT3, SDHB, PPA2, H4C1, ITGB2, DOK3, JCHAIN, GPSM3, SPN, ITIH1, VIPAS39, KALRN, VDAC1, GNG5, RNH1, ADAMTSL4, APOC2, GNAS, INHBC, AFM, FCN3, GMFG, SH3BGRL3, GP1BB, STX11, VDAC3, CPN1, IDH2, ALDOA, HTRA1, MYH8, C7, RPS10, TTN, EZR, FN1, ITGA5, HADHA, SFXN1, YWHAE, PIGR, ADCY6, LASP1, MASP1, DBNL, SPPL2C, DNM1L, KPNB1, PCOLCE, ITGAM, EHD3, RAP1A, BCAP31, CCT7, MS4A1, COLEC10, SPTA1, MCU, CD82, CNP, CAPZA2, PLEK, ITGB1, GNAI3, RIPOR2, CYCS, THBS1, C1RL, COL6A1, ACTR3, CRIP2, RTN4, COPB1, COXFA4, CD58, FASN, GP1BA, GNAQ, TF, HLA-A, TPM3, ROCK2, LAMTOR1, BIN2, MARCKS, STOM, EFNA3, PSMA7, RPN2, ACLY, TNXB, WASF2, RAC1, PROS1, MYO1G, CKM, VIM, FETUB, VCL, APOA5, SERPINF1, HNRNPH1, CD2, PAG1, PGM1, TGOLN2, ADH1C, NID1, G6PD, ALDH16A1, PCCA, APCS, STT3A, NDUFB11, ICAM2, ITIH2, LCAT, EMCN, ATP6V1B2, DBN1, ANXA6, KRT2, ADD1, NAPA, APOL3, CSRP1, AK2, TUBB1, HSD17B10, LYN, PSMA3, ITGB3, TMEM63A, ATP2A3, SIT1, NNT, ENO1, KRT10, HRG, COL6A3, DNAJB9, LYZ, ABCB6, RAB5B, FAM162A, MGP, STXBP2, CD247, SAR1A, DMTN, ATP2A1, VSIR, TMEM109, ERP44, PYGL, TUBB4B, C8G, IGFALS, TMED10, KNG1, PLP2, IGLL1, SPTB, OXCT1, LMAN1, ANGPTL6, APOC3, OIT3, SQOR, HSP90AA1, PARVB, CFH, FGB, SUMF2, CAMP, UBA1, FGG, GNG12, C9, CMTM5, GNG2, APOC1, TST, CS, CFL1, TMX1, C1QB, ALDOC, BASP1, CFI, PTPRJ, RHAG, FYN, DNAJB6, CCT5, PDIA6, MAGT1, ADH1A, ROCK1, KLKB1, PCBP2, PRKCB, DOCK10, ACY1, GSTO1, RRAS, PTPN6, EEF1A1, TSPAN9, GPX1, RAB5A, ATP2B4, MYH14, CDC42, RAB7A, PRDX1, TSG101, STK26, ATP5F1D, CAPN1, HYOU1, ATP5F1A, ACTR1A, MBL2, CORO1A, AIFM1, A2M, ILK, TUBA4A, PON3, C4A, DPYSL2, PTPRCAP, KIF20B, SERPINA3, PHB2, RASAL3, C1S, APOA4, TSKU, PSMB5, CKB, PGLYRP2, APMAP, DMBT1, PPIB, MMP2, RALB, DLD, GNB1, YES1, ITGAL, RAP2B, RAB10, SHBG, BCAP29, ARHGAP45, ECM1, PIP4K2A, DNAJB11, LGALS1, AQP1, MGAT1, TREML1, EPS15L1, H2AX, TNN, C4BPA, PPP2R1A, RALBP1, DDOST, ACTR2, TTR, SAA2, F13A1, MYH9, RAB14, CD48, COTL1, LSP1, ACADM, DAAM1, SERPIND1, CMIP, FERMT3, RDH11, PDE5A, PLG, PLCG2, RP2, PODXL, GC, DOK2, CLINT1, ATP5PO, CTSG, AZGP1, ATP1A1, COX6C, PDCD6IP, SOD2, PF4, SERPINA4, RAB5C, TRAP1, PGAM1, CD151, CYB5B, YWHAG, F11R, VCP, C3, ATP5PD, SERPINA7, TAPBP, SLC2A3, ALOX12, HSPA5, NHERF1, F2RL3, FCN2, AK3, PPP1CA, ARPC2, ARPC5, PDIA3, SEPTIN7, HSPD1, THBS4, COX5B, SPCS2, DCD, CD226, CANX, CCT4, TYMP, CDC50A, VWF, GOT2, KRT4, CA2, BAX, EHD1, SLMAP, HBB, SRGN, HBA1, CAPZA1, DECR1, DIAPH1, STIM1, FLOT2, MFSD2B, PDLIM1, CD9, SAA4, CLEC3B, SEPTIN6, PA2G4, GLUD1, FN3K, ARPC3, FBP1, CNDP2, ANXA5, MT-CO2, TUBA8, FHL1, PPIA, CFHR5, PTGS1, HGFAC, TMED9, PSMB1, GNG10, C8A, ACTN4, ANO6, RAB27B, TGFB1, HADH, FGA, CNN2, ATP8A1, TMOD3, UBASH3B, NLRP13, ACSL4, VAPA, PSTPIP2, SPARC, C1R, CD3G, VNN2, ICAM3, TAF1A, RAB1A, YWHAH, MYO18A, DNAJA2, RGS19, CCT3, PCSK9, TMSB4X, RPIA, CNDP1, ACAP1, ADH1B, GGA2, MTPN, ATP6V0D1, RAN, MAOB, HFE, HABP2, PFN1, CD36, ASL, ESYT1, ERAP1, DTHD1, C1QA, VTN, CCT6A, KRT5, CYBRD1, ATP1B3, TRB, HBD, FCER1G, LGALS3BP, PROC, SEPTIN2, CP, MIF, NPM1, CAPZB, HPR, RAC2, PRDX5, RPL9, RHOA, RAB2A, MYL1, VDAC2, DNAJA1, HSP90AB1, CFHR1, EEF1B2, CRKL, PGD, PZP, NDUFS1, AGXT, ARHGDIB, MFGE8, FLOT1, HNRNPK, PAICS, EMILIN1, FABP4, COLEC11, BSG, TSPAN14, RDX, PPP1R18, CTTN, TCP1, RAB33B, LTBP1, CPS1, RAB6B, PECAM1, PSMD12, ATP5F1B, BPIFB1, MLEC, AP2M1, FCGR3A, TFRC, SERPINA1, FLNA, CFB, LAP3, ABHD16A, GYPC, KIF2A, P4HB, GNA13, JAM3, SERPINA5, MDH1, EPS15, EIF3B, VPS13A, SLC9A9, TNNC2, HSPE1, PLA2G7, CCT2, FABP5, TAP1, IGLL5, LBP, HLA-E, STX7, UBE2L3, STXBP3, GSR, IMMT, ARPC4, FHOD1, SELP, RASA3, ATL3, ITGA2, ADAM10, CAT, ECH1, SUSD1, CES1, TKT, RAB1B, ATP5PF, LDHB, CLDN5, FBLN1, ADD2, FYB1, COX7A2, PON1, GNAZ, XPO1, MAPRE2, LTN1, UNC13D, SELENOP, MYL6, PRKAR1A, ABI1, USP5, ECE1, TSN, GPD2, SPTBN1, MINDY1, EEF2, CSK, GSN, ARL8B, APOE, ITIH4, CYB5R3, MYH1, MSN, HLA-B, PTPRC, UGGT1, CLTA, COMP, RASGRP2, MYLK, PDCD10, SEPTIN5, DMKN, MASP2, TOR4A, ALDOB, ENO2, LCP1, PSMA6, TXN, CETP, CASS4, UQCRH, PSMA5, ACTA1, CD5L, KRAS, PARK7, UNC45A, TUBA1B, PCCB, ATP5ME, APOA1, HRNR, SVIP, APOC4, CLU, DLST, SNAP29, MYH2, ANGPTL3, MYH4
Column: media-5.xlsx-NP-Unnamed_2

Genes (1326): FERMT3, DAAM1, BLVRB, ATAD3A, XPO1, VAMP8, F10, COX5A, ACTR1A, PARP14, ANGPTL3, EPS15, UQCRC2, ZC3HAV1, RAB2A, PLEKHF2, ADD1, A1BG, DLD, ABI1, PTGES3, TAOK3, ECHS1, MYH1, CANX, RHCE, PHB1, CES3, LYN, GPX1, HSD17B4, RUVBL1, SERPINA6, SRPRB, RUFY1, TTN, KLKB1, ACADVL, HSD17B10, SH3GLB2, KRT6C, RTN3, CMPK1, XPNPEP1, HNRNPA1, CSK, FCGR3A, APEH, ALAD, GPAT3, MMP9, CAD, CAPN1, CFP, TMED4, PRKCB, SDHA, ALDOC, PRDX2, CALD1, FH, CYB5R3, EEF2, TKT, ZYX, F2, CD226, PLCG2, CLIC4, INHBE, CD82, DHRS7, RBP4, ITGAL, PRKAR1A, DOK2, MGST2, ATP5F1D, ANPEP, ANGPTL8, TGOLN2, UNC13D, SERPINB6, BPIFB1, RHOA, DIAPH1, GYPA, HSP90B1, DSP, PPP2R1A, FLG2, TUBB4B, COTL1, ITGA2, HPSE, PRDX6, PURA, RTN4, PFDN6, GNG7, SERPINF1, PSMB10, RIPOR2, LMAN1, GLRX3, MGLL, SERPINH1, MGAT3, PLA2G7, NIBAN1, MYH14, YWHAQ, ITIH2, COL6A1, SERPINA1, GC, ORM1, TAPBP, PDCD6IP, HNRNPK, GSTK1, VPS13C, ITGB1, RHAG, COPS3, ADH4, HLA-B, MAPK1, ASL, CPB2, GCLC, S100A9, COPG1, CMTM6, INHBC, CAPZA1, CRP, PARVB, DAD1, ITGA2B, SERPINA7, ITPR2, BRK1, MPIG6B, RUNDC3A, ARPC3, FLII, GAPDH, PSMD2, SIRT7, IDH3A, ADH1B, CD55, PFDN2, F13A1, LBP, COL6A3, PPIF, HK1, TRIM58, GNAI1, H2AX, ATP2A2, PAFAH1B1, F7, FBP1, TUFM, SSBP1, AARS1, CNDP1, PROS1, MINDY1, GOLM1, ROCK2, TFRC, S100A4, SCAMP4, APOA4, PKM, PLGRKT, TMEM63A, PCYOX1, MAOB, CD3E, B2M, NCKAP1, PSMD12, MYH4, ME2, ACTN3, GNG2, GSTO1, VAPB, SLC7A14, AK1, ITGA4, SPCS2, ATP5F1B, C4BPB, GP5, STT3B, PDCD6, STAT3, ATP5PF, CNDP2, GYPC, AIFM1, CLDN5, NPEPPS, VASN, MASP2, CLU, VNN1, PSME2, ABCE1, FYB1, CNP, C8G, LECT2, HSD3B1, ADD3, UBR4, PRUNE1, ATP5MK, DPM3, SLC25A3, ANXA7, UGGT1, APOOL, PRDX5, SPN, PF4, PALB2, F12, CORO1B, ANXA6, MYH2, RAB8A, KRT16, HFE, GCLM, GNB4, SERBP1, RAP2B, PCBP2, TRIM25, HAS1, CD3G, PIK3R1, ATP8A1, MPO, PCCA, ITIH1, CD151, RDH11, BLVRA, LPA, PDIA4, DLAT, PSMA6, SUCLA2, HSPA9, RASGRP2, PSMD14, SSB, HTRA1, APOD, PSMA4, SKAP2, FASN, NHERF2, SLC25A11, GSR, ENO1, CD99, PCBP1, FN1, ESYT1, SAA2, HBB, NBEAL2, PLXNA4, F2RL3, C2CD2L, STX7, ADH1C, SERPIND1, PDIA6, EMCN, SLC35A4, RABGAP1, TUBA4B, SEPTIN11, EEF1B2, BNC2, ATP1A1, KRTDAP, SERPINC1, DECR1, CASP3, MUC17, RGS18, LETM1, FCN3, MMRN1, CKB, TRAP1, TPM1, UTRN, GLIPR2, DBNL, CEP250, ITGA5, MYH8, PPA2, INPP5B, CRKL, F8, WDR44, ANTXR1, EMC2, SEPTIN6, IVD, CIB1, EEF1D, GNB2, EFEMP1, PDLIM1, BASP1, PGAM5, CAP1, LDHA, NDUFA9, LTB4R, MS4A1, ATP5MF, HLA-A, APOL3, COX6A1, FBLN1, ARHGAP45, SLC25A5, UNC45A, ANK1, COMT, ACO1, UBE2O, ESAM, DCTN2, RPIA, PRKAR2B, IDH2, G6PD, CD36, TMX3, SEPTIN7, EHD4, PDLIM5, UGT8, TAGLN2, TNNI2, CYBB, FLOT1, KRT10, COPB1, STK10, DOK3, SACM1L, F9, ABRACL, SPTAN1, FILIP1L, GNG12, RHOF, GNAI2, LCK, MFF, APOE, FETUB, HMGB1, RASAL3, LCP1, DLST, SLC2A3, PDIA3, HADH, AZGP1, RPL7, ARF6, IPO5, AMBP, JAM3, RALB, SEPTIN9, UQCRB, IMMT, PRDX1, PRKCD, ACTN1, VCL, CTTN, RALA, EIF3B, CASS4, GARS1, INPP5D, LTA4H, STIP1, GNA13, GSN, CDC37, LRRC32, RAB11FIP3, FAM162A, GOT2, TKFC, TMOD1, VAPA, LMAN2, MFSD2B, ETHE1, JAK3, CYBRD1, AP2A1, CLTA, ANGPTL6, PDHA1, HSPA8, SNAP23, GAPVD1, HSP90AB1, ADCY6, FCGR3B, TMEM109, MT-CO2, RRAS, IL16, C3, PSMD13, HSPA5, PLP2, LUM, EPRS1, PGM1, PPP1CA, ESYT2, LRRC47, STK26, ANXA5, SLC1A5, WDR1, LGALS3BP, NAPA, SNED1, AMPD2, CYBA, YWHAG, VPS25, PSMC5, HRAS, CLTB, FYN, GNG5, BCAP31, NNT, RAB10, ACSL4, FLNC, TMEM41B, CNN2, TSG101, PRKCA, SQOR, TPI1, TAP1, TSN, HBA1, CCDC110, SLMAP, AFM, HECTD3, AKR7A2, CALR, C2, RENBP, TNNC2, CLEC1B, DMTN, STX11, ACAA1, F11R, SND1, ST13, GP1BA, EXOC2, MMGT1, PDE5A, MPST, SUSD1, ATP5PD, VPS13A, PDHB, CBR4, CYCS, ATP6V1G1, ACTR2, LRRC25, DMKN, ZNF334, PHB2, FGFBP2, DNM1L, MSN, RASA3, USP5, CA4, NUCLEOLIN, CD40, NECTIN2, CFHR4, TM9SF2, PARK7, LASP1, ACADSB, MAVS, ITGAV, CDH5, ARF5, ATP2B4, HSPE1, COX7C, GNA15, TMED5, CAPZA2, PECAM1, UBA1, LRRC57, RAB7A, AHNAK, NHLRC2, PSMD11, TPM3, FCN2, C5, LRG1, SAR1A, TAP2, ROCK1, TSKU, ARRB1, ALDH1A1, H4C1, PSMA1, NLRP13, KRT5, RAB21, CD247, ACADM, ARHGAP18, MYL9, CLEC3B, FHOD1, WBP2, PTPRCAP, CYC1, RAB15, KLC1, PPP1CC, PIGR, RAB1B, SSR3, CORO1A, PSMB8, CD6, MARCKSL1, STAT1, HMGCL, LYZ, SHBG, PIP4K2A, MAN1A1, CDC42, HPCAL1, CYB5R1, SNRPD3, GNG10, ARL6IP5, CFH, CP, APOA2, CFB, RHOG, HECW2, CA1, KNG1, PIWIL3, CD58, PCOLCE, PYGL, RHOC, TMED2, ARF4, COPA, PGRMC2, TOLLIP, EXOC5, ITGB2, CMIP, RAB6B, OLA1, VDAC1, EHD1, BIN2, ATP6V1B2, CYB5A, HPR, PSMC6, VASP, OGN, SSR4, DARS1, CPN2, STX4, A2M, SAE1, DENND3, S100A8, CCT6A, CDC50A, ADH5, ACAD9, CD9, DOCK11, ACTR3, NDRG1, SCCPDH, RAN, LAMTOR3, CORO1C, TUBB1, ITGAM, YWHAE, MYL6, MYL11, ITGB3, DNPEP, LRCH1, CCT5, GSTP1, NDUFV1, MFGE8, CPN1, APOH, PLTP, SH3BGRL3, CCT7, EPB41, LCAT, SERPINA3, STXBP5, CFHR5, ERP44, KPNB1, SERPINB9, ITIH4, SPTBN1, DPM1, RUVBL2, APMAP, LRPPRC, ARPC1B, KRT27, CAPNS1, LEP, MTPN, MMP2, HPX, MBL2, IQGAP2, EEF1G, CTSG, ATP5ME, PCK2, SEC11A, GDI2, RPLP1, ACTA1, UQCRC1, APOA1, ERAP1, MASP1, CD5L, ANXA11, CFI, CD2AP, RAB32, DNM2, ATP2C1, SULT1A1, KEL, ACTN4, PLG, CPS1, BCAM, GPLD1, GNAS, C4A, RPLP2, ARPC2, F5, GOT1, PTPN6, F11, STXBP3, ACLY, RALGAPB, DYNC1LI1, DERL1, QSOX1, ATP6AP2, KRT17, ARHGDIA, NID1, TPM4, PSMD8, KRT4, ALOX12, APOC1, MGAT1, TPP2, GPX3, RSU1, CCT8, MTCH2, GUCY1A1, SLC9A9, COPS4, FAH, RAP1A, ARHGDIB, NOD2, LRRFIP1, PDCD10, PON1, REEP5, GNB1, TMED7, PRPF6, STK24, PZP, FAM167A, CAVIN2, GPSM3, EIF4A1, SDCBP, RAB35, KIF5B, LAMP1, PRKCSH, PTTG1IP, MLEC, CD14, ILK, SNTB1, RP2, UBA7, VPS35, TALDO1, PSMB9, ZMPSTE24, ARAP1, HSD17B12, SDHB, VDAC2, TGFBI, ARHGAP6, CD5, SNAP29, ASPN, RTCB, SH3GL1, CAMP, C1RL, JCHAIN, ALDH9A1, TWF2, TST, PPP1R18, PFN1, ASAP2, ABHD16A, VAT1, UQCRH, PPIA, ABCC4, HSP90AA1, LAMTOR1, STUM, ATP2A1, DCXR, NDUFS1, FCGR2A, NDUFA10, SEPTIN5, AK2, LGALSL, CFHR1, ATP13A1, CAND1, ECH1, DNAJA2, MYLK, TUBA8, SLC4A1, COX5B, SLC16A3, ECE1, ANTXR2, CMTM5, FABP4, GANAB, RPN2, CD84, RAC2, PLEC, AFG3L2, PLEKHO2, VNN2, CD53, ATL3, EIF3I, ATIC, GPI, SYMPK, ENO2, STRAP, SAMM50, VIM, TSPAN14, HLA-E, DNAJA1, TM9SF3, CD47, ATL1, SEC22B, CAMK1, ABCB6, TPT1, CD44, PRKAR2A, PRKAA1, GUCY1B1, PCSK9, NLRX1, PGLYRP2, SLC14A1, RAB18, KIF2A, LIMS1, OGDH, YARS1, VCP, PSMA2, TARBP2, PRG4, GRN, THBS1, ACOX1, MYH9, STK4, PLA2G2A, FLNA, TTR, GRHPR, SOD1, ERLIN1, TSPAN9, CHCHD3, C8A, CPOX, RPL17, FMNL1, CALCOCO1, SUCLG1, RDX, NT5E, SKP1, AP2B1, DYNC1H1, PON3, FN3K, CD48, DSTN, RAB27B, SELP, HDHD3, VTN, RAB37, SIT1, PSMB3, PGK1, ATP5F1C, TUBA4A, C1R, PRKAG1, APOM, PFKP, SLC3A2, HABP2, GLUD1, ACSL5, PFKL, DOCK10, PODXL, SUMF2, RAB44, COMP, PPM1F, KRT1, ETFA, APOA5, CS, HTATIP2, TUBB, CA2, DMBT1, ACADS, MYADM, SLC29A1, TNN, PPIB, ARPC4, DDT, UBASH3A, ACTBL2, ALDOA, C4BPA, NCKIPSD, SPTB, NAPRT, SELENOP, C7, COLEC10, STXBP2, CYFIP2, PTGS1, INF2, APCS, APOL1, TXNL1, PAICS, MDH2, P2RX1, CD34, MYH10, TF, CRIP1, BTK, CSTB, ABCC1, CD3D, PTBP1, AGT, APOF, NDUFA7, TCP1, ATP6V0A1, SLC43A3, NAP1L1, LST1, APOC3, CHMP6, STOML2, ALDH16A1, TLN1, ADD2, C1QC, MPP1, PSMA3, COPS6, VPS26B, SPCS3, LAP3, RER1, RAB5A, RAB6A, PNP, SOD2, ACAP1, PRKACB, DCD, HGFAC, HINT2, ACTN2, FCER1G, FGA, C1S, GRIA2, LRRC59, SLC2A1, KALRN, VSIR, DNAJB11, DCTN3, NME1, ICAM3, GP6, RAB13, SPP2, NHERF1, CCT2, ADSL, TUBA1C, HADHA, CRIP2, ITPR3, CES1, DDOST, HNRNPH1, IGFALS, NDUFA13, ITGA6, SUCLG2, ATP5PB, TOR4A, HBD, GNAI3, SFT2D2, NDUFS3, CD81, GSPT1, C6, STT3A, PLXNB2, EFNB1, ITIH3, YES1, SRC, GPX4, MYL1, MARCKS, C3orf85, PRKCQ, RAC1, HP, STAT5B, SMIM1, MYH7, OIT3, C1QB, ATP6V0D1, TMED9, NDUFB10, PPBP, PCCB, CKAP5, ESD, GNAQ, VIPAS39, MST1, ACAT1, IQGAP1, PSMC3, UGP2, NME2, PSME1, TPP1, SHMT2, SFXN1, C9, KRT14, PPM1A, ORM2, ETFB, YWHAB, TGFB1, RPS7, ATP5PO, APOB, HNRNPA2B1, C4B, RTN2, TUBA1A, KIAA0513, RGS19, RAB14, RAB5B, TJP2, HRG, RAP1GDS1, CPT1A, PCYOX1L, HSDL1, RAB11B, ACAA2, UACA, COXFA4, CLIC1, TMT1A, GPD2, EMILIN1, LDHB, M6PR, ADAMTSL4, GP9, EZR, ACY1, RALBP1, SFXN3, TMOD3, SPTA1, FGB, KIF20B, SERPING1, PPP1CB, TTYH3, CTSW, CD59, ITPR1, RAB5C, FLOT2, CYFIP1, TRPC6, MTHFD1, HPRT1, CLINT1, SCAMP2, SLC16A7, CD4, TYMP, HSPB1, PGD, RNH1, PPP3R1, TMX1, TESC, SRGN, VDAC3, EHD3, C1QBP, BSG, CSRP1, NEK9, CERS2, DPYSL2, MYCT1, ADH1A, POTEE, SERPINA4, KRT6B, TNXB, CYRIB, SELPLG, MAPRE2, AP1B1, SYNE1, DYRK4, MYO1G, PLXDC2, ATP2A3, ENPP2, ERMAP, TMSB4X, PTPRC, PTPRJ, ALB, PSMA7, BET1, LGALS1, STOM, RPS2, FGG, SYTL4, ENO3, TAF1A, KRT6A, VWF, MAGT1, EIF5A, TREML1, ENDOD1, MYO1C, ALDOB, IGLL5, ATP6V1A, ASAP1, GRB2, PCLO, LY6G6F, DCTN1, LRBA, ATP5F1A, HYOU1, EMC1, AP2M1, PA2G4, C5AR1, CLTC, EMD, WASF2, RAB1A, ECM1, MCU, SPARC, OXCT1, CNST, GNAZ, CCS, CRTAC1, SEPTIN2, SAA1, DOCK8, PGRMC1, KRT2, TGFB1I1, ANXA2, CISD2, PROC, NDUFB11, CAT, COX7A2, FHL1, VAV1, TAC3, VAMP7, GLS, ATP1B3, TMED10, TBXAS1, SERPINB1, MYO18A, LSP1, PDK1, CETP, HADHB, PRPSAP2, XPO7, PTPN12, LTBP1, GTPBP2, PRAF2, HLA-DRA, CKM, DBN1, UBE2L3, CYB5B, IDH1, RPN1, PYGB, SERPINF2, COX4I1, GP1BB, HLA-C, FABP5, ARPC5, WARS1, PRDX3, PCMT1, YWHAH, OPA1, BCAP29, EPB42, DEF6, NEXN, PLEK, ANO6, XRCC5, FARP1, MGP, CCT3, CAPZB, COPB2, JAGN1, SAA4, TNIK, RAB8B, APOC4, ADAM10, C8B, NCKAP1L, AGXT, COX6C, HSPD1, COLEC11, SVIP, SLC25A6, SCAMP3, PSMA5, ERBIN, YWHAZ, PSMC2, ICAM2, ATP5MG, C1QA, CFL1, AHSG, ERP29, TXN, TNPO1, INPP5A, PTPRA, PSTPIP2, SPTLC1, P4HB, MT-ATP6, STIM1, CCT4, C1orf56, AQP1, UBASH3B, APOC2, CDS2, ECI1, ICAM1, CCDC88B, TAOK1, NRAS, IRAG1, SERPINA10, ACO2, SLC30A1, SERPINA11, ELOVL7, PEPD, KRT9, NPM1
Column: media-5.xlsx-PtdChos-Gene_names

Paper: PMC10942461
